Paper: PMC12259843
Source: Rummagene, which extracts columns of genes from supplementary tables. Genes are given as human symbols even where the study used another organism, and not in the table's order.

Column: 41598_2025_Article_11344.nxml-Table_1-Survival_rates_OD600_3_4_h_OD600_0_h_100
Genes (12): CD82, CNOT11, TBL1XR1, C2, POLR3E, C4A, POLR3G, PLAC8, SUPT20H, C12orf57, BBS9, C9
